Paper: PMC12111187
Source: Rummagene, which extracts columns of genes from supplementary tables. Genes are given as human symbols even where the study used another organism, and not in the table's order.

Column: genes-16-00511.nxml-Table_1-Gene
Genes (10): TYR TYRP1 SLC24A4 OCA2 SLC45A2 MC1R IRF4 KITLG EXOC2 HERC2

Column: genes-16-00511.nxml-Table_2-Gene
Genes (11): OCA2 RALY TYR DEF8 SLC24A4 BNC2 MC1R ANKRD11 ASIP HERC2 SLC24A5
